Paper: PMC11240917
Source: Rummagene, which extracts columns of genes from supplementary tables. Genes are given as human symbols even where the study used another organism, and not in the table's order.

Column: ijms-25-07173.nxml-Table_2-Upstream_Regulator
Genes (81): ADAM17, AHR, ALDH1A2, C5, CCN5, CFTR, CSF1, CSF3, CTNNB1, CYP1B1, DACH1, DICER1, DKK1, EDN1, EGF, ERP29, ESRRA, F2, F7, FGF21, FOXA2, FOXA3, FOXI1, FOXL2, GDF9, GSK3B, HGF, HIF1A, HNF1A, HNF4A, HTT, IFNG, IGF2BP1, IL17A, IL1A, IL1B, IL6, INHA, INSR, IRF8, KDM1A, KLF2, KRAS, LHX1, MAP3K1, MAX, MRTFA, MTPN, NKX2-1, NOG, NR0B2, NR4A3, NRG1, NUPR1, OSM, PKD1, POU3F3, PPARA, PPARGC1A, PPIF, PTPN1, RXRA, SGK1, SMAD2, SMAD3, SMAD4, SMAD7, SOX2, SPDEF, SPTLC2, SRC, SRF, STAT3, STAT4, TGFA, TGFB1, TGFB3, TGFBR1, TGFBR2, TNF, WNT1
